Source: Rummagene, which extracts columns of genes from supplementary tables. Genes are given as human symbols even where the study used another organism, and not in the table's order.

Genes (11): BZW1 ENY2 GBX2 LMO4 MAD2L2 OTP PRRX1 PTOV1 SHOX2 SOX10 TADA3
Column: 427_2015_Article_508.nxml--Human_gene
Caption: study to the expression association map is predominantly associated with cancer transcriptomes (see Table **4**)  Examples of conserved CIBLIN genes with roles in development and/or cancerBZW1ENY2LMO4OTPPRRX1TADA3MAD2L2SHOX2PTOV1GBX2SOX10

Genes (964): A4GALT A4GNT ACYP2 ADAT1 ADCY3 ADRB1 ADRB2 ADRB3 AEBP2 AFF1 AFF2 AFF3 AFF4 AIMP2 AMHR2 AMN ANAPC4 ANAPC5 ANGPTL4 ANKRD16 ANKRD46 ANKRD54 ANKRD6 ANKRD63 ANKS4B ANO10 APLF APOB APOD ARGLU1 ARHGEF10 ARHGEF10L ARL14EP ARL16 ARL6IP1 ARL6IP4 ARMC2 ARMC3 ARMC6 ARMC7 ARSK ASCC2 ASRGL1 ASXL1 ASXL2 ASXL3 ASZ1 ATF7IP ATF7IP2 ATG14 ATP6AP1 ATP6AP2 BACH1 BACH2 BAG3 BAG4 BAG5 BAG6 BAHCC1 BAHD1 BAIAP2 BAIAP2L1 BAIAP2L2 BANK1 BCDIN3D BHLHA15 BICDL1 BICDL2 BIRC2 BIRC3 BIRC7 BLVRB BMPR2 BMX BOD1L1 BOK BRI3 BRS3 BSCL2 BTBD19 BTD BTK BZW1 BZW2 C19orf12 C22orf23 C2CD3 C2orf42 C3orf38 C5orf22 C8orf33 C9orf85 CALB1 CALB2 CALCR CALCRL CASD1 CASP6 CASP7 CASP8 CASZ1 CBFA2T2 CBFA2T3 CBLL1 CCDC13 CCDC146 CCDC170 CCDC191 CCDC28A CCDC28B CCDC40 CCDC43 CCDC63 CCN1 CCN2 CCN3 CCN4 CCN5 CCN6 CCNG1 CCNG2 CCNI CD68 CDAN1 CDC42SE1 CDC42SE2 CDIN1 CDKN2AIP CDR2 CDR2L CELA1 CEP131 CEP135 CEP162 CEP164 CEP250 CEP78 CFAP157 CFAP161 CFAP298-TCP10L CFAP299 CFAP43 CFAP44 CFAP45 CFAP52 CFAP57 CFAP91 CHADL CHST1 CHST10 CHST14 CHST2 CHST3 CHST4 CHST7 CHST8 CHST9 CIBAR1 CIBAR2 CIMAP1A CIMAP1B CIMAP1C CIMIP2B CLOCK CLVS1 CLVS2 CLXN CMAS CNOT10 COG1 COG7 COMMD10 COMMD2 COMMD4 COMP COPS8 COPS9 COX16 COX20 COXFA4 COXFA4L2 CPAP CREBL2 CREBRF CREG1 CREG2 CRHBP CROCC CRYM CSDC2 CSDE1 CSGALNACT1 CSGALNACT2 CTRC CTRL CUEDC2 DAP DAXX DCAF10 DCAF12 DCAF15 DCK DDIT4 DDIT4L DEAF1 DFFB DGUOK DHDH DIDO1 DLGAP5 DNAAF11 DNAAF2 DNAAF5 DNAH11 DNAH17 DNAH6 DNAH8 DNAH9 DNAI1 DNAI2 DNAI3 DNAI4 DNAJC22 DNAJC28 DNAL1 DOK1 DOK2 DOK3 DOK4 DOK5 DOK6 DPCD DPEP1 DPEP2 DPEP3 DPM3 DRC1 DRC2 DRC4 DRC5 DRC7 DSCAM DSCAML1 DTWD2 DUSP10 ECI1 EDC3 EDNRA EDNRB EGFL7 EGFL8 EHBP1 EHBP1L1 EIF4B EIF4EBP1 EIF4EBP2 EIF4EBP3 ELL ELL2 ELL3 EME1 EME2 ENKD1 ENKUR ENOX1 ENOX2 ENY2 EPB41L4A ESCO1 ESCO2 ESRRA ESRRB ESRRG ETV6 EWSR1 FAM13A FAM13B FAM13C FAM185A FAM20B FANCI FANCL FASTKD1 FASTKD4 FBF1 FBXL6 FBXO33 FCHSD1 FCHSD2 FERD3L FGA FGF1 FGF2 FIBP FJX1 FKRP FLOT1 FLOT2 FOCAD FOS FOSB FOSL1 FOSL2 FOXC1 FOXC2 FOXL1 FSCN2 FSCN3 FST FSTL3 FUS FUZ GABPB2 GATAD1 GBX1 GBX2 GCM1 GCM2 GDAP1 GDAP1L1 GGCX GGH GGNBP2 GIGYF1 GIGYF2 GLIS1 GLIS2 GLIS3 GLMN GLYR1 GNB1L GNPTAB GOLGA1 GOLGA4 GORAB GPATCH4 GPR119 GPR155 GPR156 GPR37 GPR37L1 GPR84 GRPR GSAP GSTCD GSX1 GSX2 GUCD1 GXYLT1 GXYLT2 HAPSTR1 HARBI1 HCN1 HCN2 HCN3 HCN4 HEATR6 HES1 HES2 HIGD1A HIGD1B HIGD1C HLX HMGXB4 HOMER1 HOMER2 HOMER3 HOXB2 HPS1 HPS4 HPS5 HTT IBTK ID1 ID2 ID3 ID4 IDUA INHBA INHBB INHBC INHBE INPP1 INTS10 INTS12 INTS15 INTS5 INTS8 INTU IQUB ITK JAK1 JAK2 JAK3 KANSL1 KANSL1L KAT14 KBTBD11 KCNH3 KCNH4 KCNH8 KCNK10 KCNK16 KCNK2 KCNK4 KCNK5 KCTD9 KEAP1 KIF20A KIF20B KIFBP KLHDC7A KLHDC7B KLHL13 KLHL14 KLHL15 KLHL17 KLHL22 KLHL26 KLHL31 KLHL32 KLHL33 KLHL34 KLHL36 KLHL42 KLHL9 L3MBTL1 L3MBTL3 L3MBTL4 LALBA LAMP1 LAMP2 LAMP3 LAMTOR1 LARP6 LBX1 LCA5 LCA5L LHFPL2 LIN37 LIPC LIPG LIPI LIX1 LIX1L LMO4 LONRF1 LONRF2 LONRF3 LOX LOXL1 LOXL2 LOXL3 LOXL4 LPL LRG1 LRRC10B LRRC34 LRRC46 LRRC56 LRRC74A LRRC74B LYRM2 LYSMD2 LYZL4 LYZL6 MAD1L1 MAD2L2 MAIP1 MARCHF5 MARCO MARVELD2 MBD5 MBD6 MCC MCMBP MCPH1 MED1 MED16 MED24 MED25 MED28 MED30 MED9 MEIOB MELTF MEN1 METTL15 METTL22 MFSD1 MGAT3 MGAT4A MGAT4B MGAT4C MGAT4D MGST1 MIA3 MIB2 MIDN MIMS2 MINDY3 MKS1 MLLT1 MLLT3 MMS22L MNT MNX1 MORN1 MORN3 MORN4 MOSMO MOXD1 MPND MRPL10 MRPL20 MRPL37 MRPL54 MRPS15 MRPS30 MSC MSL2 MSR1 MSTO1 MTHFSD MTRES1 MUL1 MUSK MYC MYCL MYCN MYD88 MYLIP MYSM1 NANOS1 NANOS2 NANOS3 NANS NBN NCDN NCKIPSD NDFIP1 NDFIP2 NEDD1 NELFE NEURL2 NFAT5 NFATC1 NFATC2 NFATC3 NFATC4 NFE2 NFE2L1 NFE2L2 NFE2L3 NFKB1 NFRKB NHLRC2 NINJ1 NINJ2 NINL NKD1 NKD2 NKX3-1 NKX3-2 NLRC4 NMBR NOL4 NOL4L NOTUM NPAS2 NRF1 NT5DC1 NTAN1 NUB1 NUDCD3 NUDT6 NUFIP1 NUP133 NUP153 NUP160 NUP37 NUP43 NUP58 NUP88 OAF OAZ2 OAZ3 OCA2 OCEL1 ODAD1 ODAD2 ODAD3 ODAD4 OPN1SW OPN3 OPN4 OPN5 ORC3 ORC6 OTP OTUD4 OXLD1 PABIR1 PABIR3 PACRG PAOX PCIF1 PDCD4 PDE9A PDF PDZD7 PET100 PET117 PEX11A PEX11B PEX11G PEX16 PFDN1 PGAP6 PGLYRP2 PHC1 PHC2 PHC3 PHETA1 PHETA2 PHF1 PHF19 PHF20 PHF3 PHLDB1 PHLDB2 PHLDB3 PHOSPHO1 PHOSPHO2 PHRF1 PHTF1 PHTF2 PIK3AP1 PITPNC1 PLA1A PLA2G3 PLAG1 PLAGL1 PLAGL2 PLD6 PLEKHA4 PLEKHA5 PLEKHA6 PLEKHA7 PLEKHM2 PLGRKT PNISR PNLIP PNLIPRP1 PNLIPRP2 POLR3D POPDC2 POPDC3 POU6F2 PPARGC1A PPARGC1B PPP1R10 PPRC1 PPT2 PRCC PRDM5 PRDM8 PRKRA PROCA1 PRR3 PRRX1 PRRX2 PRSS54 PRSS55 PSAP PSAPL1 PSMF1 PSMG2 PTAR1 PTGES PTOV1 PXK QRICH1 RAB11FIP1 RAB11FIP2 RAB11FIP5 RABAC1 RAI1 RAP1GDS1 RBFA RBM18 RBM45 RCHY1 RECK RELB RET RFFL RFX5 RFX7 RGN RHO RIBC1 RIBC2 RIF1 RLBP1 RLF RNF17 RNF181 RNF220 RNF34 RNF41 RPAP2 RREB1 RRH RRP15 RSPH1 RSPH6A RSPH9 RUNX1T1 RXFP1 RXFP2 SAAL1 SAMD10 SAMD11 SAMD12 SAMD5 SAMD7 SAMTOR SANBR SAP130 SAPCD2 SCAF1 SCAF11 SCARA5 SCGN SCX SERHL2 SERPINB11 SERPINB12 SERPINB13 SERPINB2 SERPINB5 SERPINB7 SERPINB8 SERPINC1 SERPINF1 SERPINF2 SERPING1 SERPINH1 SFTPB SGCA SGCB SGCE SGSH SHCBP1 SHCBP1L SHOX2 SIL1 SKOR2 SLC22A4 SLC24A3 SLC24A4 SLC24A5 SLC66A3 SLC7A14 SMDT1 SMG5 SMG7 SMOX SMPD4 SMUG1 SMYD4 SMYD5 SNX16 SNX20 SNX21 SOBP SOWAHB SOWAHC SOWAHD SOX10 SOX8 SOX9 SPACA3 SPAG7 SPG11 SPIRE1 SPIRE2 SPRY1 SPRY2 SPRY3 SPRY4 SPSB3 SPTY2D1 SREK1IP1 SRRD SSBP1 ST6GAL1 ST6GAL2 ST6GALNAC3 ST6GALNAC4 ST6GALNAC5 ST6GALNAC6 STAC STAC2 STAC3 STK11IP STX17 SUFU SUGCT SUGP1 SUGP2 SULT1B1 SULT1E1 SULT2B1 SULT4A1 SULT6B1 SUMF1 SUMF2 SV2A SV2C TACC1 TACC2 TACC3 TADA1 TADA3 TARBP2 TBC1D19 TBC1D31 TBX19 TBXT TCF15 TCF21 TCF23 TDRD1 TDRD5 TDRD6 TDRD7 TDRKH TEC TEKT3 TEKT5 TET1 TET2 TET3 TEX10 TEX9 TFAM TGFB1 TGFB2 TGFB3 THBS1 THBS2 THBS3 THBS4 THEM6 TIMMDC1 TJAP1 TK2 TLCD3A TLCD3B TLR2 TMA16 TMEM170B TMEM177 TMEM179 TMEM18 TMEM181 TMEM192 TMEM214 TMEM242 TMEM35A TMEM43 TMEM63A TMEM63B TMEM63C TMEM70 TMEM86A TMEM86B TMEM8B TMTC3 TNC TNN TNR TNRC18 TNRC6A TNRC6B TNRC6C TNXB TP53INP1 TP53INP2 TPGS2 TPR TRAF1 TRAF2 TRAF3 TRAF5 TRIM45 TRIR TSGA10 TSPAN6 TTLL8 TTPA TTPAL TXK TYK2 TYSND1 UBAP2 UBAP2L UBIAD1 UBL4A UBLCP1 UBTD1 UBTD2 UQCR10 USF1 USF2 USH1C USH1G USHBP1 USP53 USP54 UST UVRAG UXT VGLL2 VGLL3 VIRMA VNN1 VPS26C WAC WDPCP WDR90 WFS1 WHRN WSCD1 WSCD2 WTAP XTBD1 YLPM1 ZC3H18 ZFAND4 ZFYVE19 ZFYVE26 ZMYM1 ZMYM2 ZMYM3 ZMYM4 ZMYM5 ZMYM6 ZMYND8 ZNF146 ZNF292 ZNF316 ZNF318 ZNF410 ZNF488 ZNF597 ZNF654 ZNF768 ZNF800 ZNF821 ZNHIT3 ZZZ3
Column: 427_2015_508_MOESM4_ESM.xlsx-FLY-HUMAN_HOMOLOGIES-Human_Ensembl_Gene_ID; 427_2015_508_MOESM3_ESM.xlsx-971_3-WAY_MAMMALIAN_ORTHOLOGS-Ensembl_Gene_ID
Caption: were used for the name space for all GO analyses (see Tables S1, S2, **S3**)  (XLSX 152 kb)

Genes (962): A4GALT A4GNT ACYP2 ADAT1 ADCY3 ADRB1 ADRB2 ADRB3 AEBP2 AFF1 AFF2 AFF3 AFF4 AIMP2 AMHR2 AMN ANAPC4 ANAPC5 ANGPTL4 ANKRD16 ANKRD46 ANKRD54 ANKRD6 ANKRD63 ANKS4B ANO10 APLF APOB APOD ARGLU1 ARHGEF10 ARHGEF10L ARL14EP ARL16 ARL6IP1 ARL6IP4 ARMC2 ARMC3 ARMC6 ARMC7 ARSK ASCC2 ASRGL1 ASXL1 ASXL2 ASXL3 ASZ1 ATF7IP ATF7IP2 ATG14 ATP6AP1 ATP6AP2 BACH1 BACH2 BAG3 BAG4 BAG5 BAG6 BAHCC1 BAHD1 BAIAP2 BAIAP2L1 BAIAP2L2 BANK1 BCDIN3D BHLHA15 BICDL1 BICDL2 BIRC2 BIRC3 BIRC7 BLVRB BMPR2 BMX BOD1L1 BOK BRI3 BRS3 BSCL2 BTBD19 BTD BTK BZW1 BZW2 C19orf12 C22orf23 C2CD3 C2orf42 C3orf38 C5orf22 C8orf33 C9orf85 CALB1 CALB2 CALCR CALCRL CASD1 CASP6 CASP7 CASP8 CASZ1 CBFA2T2 CBFA2T3 CBLL1 CCDC13 CCDC146 CCDC170 CCDC191 CCDC28A CCDC28B CCDC39 CCDC40 CCDC43 CCDC63 CCN1 CCN2 CCN4 CCN5 CCN6 CCNG1 CCNG2 CCNI CD68 CDAN1 CDC42SE1 CDC42SE2 CDIN1 CDKN2AIP CDR2 CDR2L CELA1 CEP131 CEP135 CEP162 CEP164 CEP250 CEP78 CFAP157 CFAP161 CFAP299 CFAP43 CFAP44 CFAP45 CFAP52 CFAP57 CFAP91 CHADL CHST1 CHST10 CHST14 CHST2 CHST3 CHST4 CHST7 CHST8 CHST9 CIBAR1 CIBAR2 CIMAP1A CIMAP1B CIMAP1C CIMIP2B CLOCK CLVS1 CLVS2 CLXN CMAS CNOT10 COG1 COG7 COMMD10 COMMD2 COMMD4 COMP COPS8 COPS9 COX16 COX20 COXFA4 COXFA4L2 CPAP CREBL2 CREBRF CREG1 CREG2 CRHBP CROCC CRYM CSDC2 CSDE1 CSGALNACT1 CSGALNACT2 CTRC CTRL CUEDC2 DAP DAXX DCAF10 DCAF12 DCAF15 DCK DDIT4 DDIT4L DEAF1 DFFB DGUOK DHDH DIDO1 DLGAP5 DNAAF11 DNAAF2 DNAAF5 DNAH11 DNAH17 DNAH6 DNAH8 DNAH9 DNAI1 DNAI2 DNAI3 DNAI4 DNAJC22 DNAJC28 DNAL1 DOK1 DOK2 DOK3 DOK4 DOK5 DOK6 DPCD DPEP1 DPEP2 DPEP3 DPM3 DRC1 DRC2 DRC4 DRC5 DRC7 DSCAM DSCAML1 DTWD2 DUSP10 ECI1 EDC3 EDNRA EDNRB EGFL7 EGFL8 EHBP1 EHBP1L1 EIF4B EIF4EBP1 EIF4EBP2 EIF4EBP3 ELL ELL2 ELL3 EME1 EME2 ENKD1 ENKUR ENOX1 ENOX2 ENY2 EPB41L4A ESCO1 ESCO2 ESRRA ESRRB ESRRG ETV6 EWSR1 FAM13A FAM13B FAM13C FAM185A FAM20B FANCI FANCL FASTKD1 FASTKD4 FBF1 FBXL6 FBXO33 FCHSD1 FCHSD2 FERD3L FGA FGF1 FGF2 FIBP FJX1 FKRP FLOT1 FLOT2 FOCAD FOS FOSB FOSL1 FOSL2 FOXC1 FOXC2 FOXL1 FSCN2 FSCN3 FST FSTL3 FUS FUZ GABPB2 GATAD1 GBX1 GBX2 GCM1 GCM2 GDAP1 GDAP1L1 GGCX GGH GGNBP2 GIGYF1 GIGYF2 GLIS1 GLIS2 GLIS3 GLMN GLYR1 GNB1L GNPTAB GOLGA1 GOLGA4 GORAB GPATCH4 GPR119 GPR155 GPR156 GPR37 GPR37L1 GPR84 GRPR GSAP GSTCD GSX1 GSX2 GUCD1 GXYLT1 GXYLT2 HAPSTR1 HARBI1 HCN1 HCN2 HCN3 HCN4 HEATR6 HES1 HES2 HIGD1A HIGD1B HIGD1C HLX HMGXB4 HOMER1 HOMER2 HOMER3 HOXB2 HPS1 HPS4 HPS5 HTT IBTK ID1 ID2 ID3 ID4 IDUA INHBA INHBB INHBC INHBE INPP1 INTS10 INTS12 INTS15 INTS5 INTS8 INTU IQUB ITK JAK1 JAK2 JAK3 KANSL1 KANSL1L KBTBD11 KCNH3 KCNH4 KCNH8 KCNK10 KCNK16 KCNK2 KCNK4 KCNK5 KCTD9 KEAP1 KIF20A KIF20B KIFBP KLHDC7A KLHDC7B KLHL13 KLHL14 KLHL15 KLHL17 KLHL22 KLHL26 KLHL31 KLHL32 KLHL33 KLHL34 KLHL36 KLHL42 KLHL9 L3MBTL1 L3MBTL3 L3MBTL4 LALBA LAMP1 LAMP2 LAMP3 LAMTOR1 LARP6 LBX1 LCA5 LCA5L LHFPL2 LIN37 LIPC LIPG LIPI LIX1 LIX1L LMO4 LONRF1 LONRF2 LONRF3 LOX LOXL1 LOXL2 LOXL3 LOXL4 LPL LRG1 LRRC10B LRRC34 LRRC46 LRRC56 LRRC74A LRRC74B LYRM2 LYSMD2 LYZL4 LYZL6 MAD1L1 MAD2L2 MARCO MARVELD2 MBD5 MBD6 MCC MCMBP MCPH1 MED1 MED16 MED24 MED25 MED28 MED30 MED9 MEIOB MELTF MEN1 METTL15 METTL22 MFSD1 MGAT3 MGAT4A MGAT4B MGAT4C MGAT4D MGST1 MIA2 MIA3 MIB2 MIDN MIMS2 MINDY3 MKS1 MLLT1 MLLT3 MMS22L MNT MNX1 MORN1 MORN3 MORN4 MOSMO MOXD1 MPND MRPL10 MRPL20 MRPL37 MRPL54 MRPS15 MRPS30 MSC MSL2 MSR1 MSTO1 MTHFSD MTRES1 MUL1 MUSK MYC MYCL MYCN MYD88 MYLIP MYSM1 NANOS1 NANOS2 NANOS3 NANS NBN NCDN NCKIPSD NDFIP1 NDFIP2 NEDD1 NELFE NEURL2 NFAT5 NFATC1 NFATC2 NFATC3 NFATC4 NFE2 NFE2L1 NFE2L2 NFE2L3 NFKB1 NFRKB NHLRC2 NINJ1 NINJ2 NINL NKD1 NKD2 NKX3-1 NKX3-2 NLRC4 NMBR NOL4 NOL4L NOTUM NPAS2 NRF1 NT5DC1 NTAN1 NUB1 NUDCD3 NUDT6 NUFIP1 NUP133 NUP153 NUP160 NUP37 NUP43 NUP58 NUP88 OAF OAZ2 OAZ3 OCA2 OCEL1 ODAD1 ODAD2 ODAD3 ODAD4 OPN1SW OPN3 OPN4 OPN5 ORC3 ORC6 OTP OTUD4 OXLD1 PABIR1 PABIR3 PACRG PAOX PCIF1 PDCD4 PDE9A PDF PDZD7 PET100 PET117 PEX11A PEX11B PEX11G PEX16 PFDN1 PGAP6 PGLYRP2 PHC1 PHC2 PHC3 PHETA1 PHETA2 PHF1 PHF19 PHF20 PHF3 PHLDB1 PHLDB2 PHLDB3 PHOSPHO1 PHOSPHO2 PHRF1 PHTF1 PHTF2 PIK3AP1 PITPNC1 PLA1A PLA2G3 PLAG1 PLAGL1 PLAGL2 PLD6 PLEKHA4 PLEKHA5 PLEKHA6 PLEKHA7 PLEKHM2 PLGRKT PNISR PNLIP PNLIPRP1 PNLIPRP2 POLR3D POPDC2 POPDC3 POU6F2 PPARGC1A PPARGC1B PPP1R10 PPRC1 PPT2 PRCC PRDM5 PRDM8 PRKRA PROCA1 PRR3 PRRX1 PRRX2 PRSS54 PRSS55 PSAP PSAPL1 PSMF1 PSMG2 PTAR1 PTGES PTOV1 PXK QRICH1 RAB11FIP1 RAB11FIP2 RAB11FIP5 RABAC1 RAI1 RAP1GDS1 RBFA RBM18 RBM45 RCHY1 RECK RELB RET RFFL RFX5 RFX7 RGN RHO RIBC1 RIBC2 RIF1 RLBP1 RLF RNF17 RNF181 RNF220 RNF34 RNF41 RPAP2 RREB1 RRH RRP15 RSPH1 RSPH6A RSPH9 RUNX1T1 RXFP1 RXFP2 SAAL1 SAMD10 SAMD11 SAMD12 SAMD5 SAMD7 SAMTOR SANBR SAP130 SAPCD2 SCAF1 SCAF11 SCARA5 SCGN SCX SERHL2 SERPINB11 SERPINB12 SERPINB13 SERPINB2 SERPINB5 SERPINB7 SERPINB8 SERPINC1 SERPINF1 SERPINF2 SERPING1 SERPINH1 SFTPB SGCA SGCB SGCE SGSH SHCBP1 SHCBP1L SHOX2 SIL1 SKOR2 SLC22A4 SLC24A3 SLC24A4 SLC24A5 SLC66A3 SLC7A14 SMDT1 SMG5 SMG7 SMOX SMPD4 SMUG1 SMYD4 SMYD5 SNX16 SNX20 SNX21 SOBP SOWAHB SOWAHC SOWAHD SOX10 SOX8 SOX9 SPACA3 SPAG7 SPG11 SPIRE1 SPIRE2 SPRY1 SPRY2 SPRY3 SPRY4 SPSB3 SPTY2D1 SREK1IP1 SRRD SSBP1 ST6GAL1 ST6GAL2 ST6GALNAC3 ST6GALNAC4 ST6GALNAC5 ST6GALNAC6 STAC STAC2 STAC3 STK11IP STX17 SUFU SUGCT SUGP1 SUGP2 SULT1B1 SULT1E1 SULT2B1 SULT4A1 SULT6B1 SUMF1 SUMF2 SV2A SV2C TACC1 TACC2 TACC3 TADA1 TADA3 TARBP2 TBC1D19 TBC1D31 TBC1D7 TBX19 TBXT TCF15 TCF21 TCF23 TDRD1 TDRD5 TDRD6 TDRD7 TDRKH TEC TEKT3 TEKT5 TET1 TET2 TET3 TEX10 TEX9 TFAM TGFB1 TGFB2 TGFB3 THBS1 THBS2 THBS3 THBS4 THEM6 TIMMDC1 TJAP1 TK2 TLCD3A TLCD3B TLR2 TMA16 TMEM170B TMEM177 TMEM179 TMEM18 TMEM181 TMEM192 TMEM214 TMEM242 TMEM35A TMEM43 TMEM63A TMEM63B TMEM63C TMEM70 TMEM86A TMEM86B TMEM8B TMTC3 TNC TNN TNR TNRC18 TNRC6A TNRC6B TNRC6C TNXB TP53INP1 TP53INP2 TPGS2 TPR TRAF1 TRAF2 TRAF3 TRAF5 TRIM45 TRIR TSGA10 TSPAN6 TTLL8 TTPA TTPAL TXK TYK2 TYSND1 UBAP2 UBAP2L UBIAD1 UBL4A UBLCP1 UBTD1 UBTD2 UQCR10 USF1 USF2 USH1C USH1G USHBP1 USP53 USP54 UST UVRAG UXT VGLL2 VGLL3 VIRMA VNN1 VPS26C WAC WDPCP WDR90 WFS1 WHRN WSCD1 WSCD2 WTAP XTBD1 YLPM1 ZC3H18 ZFAND4 ZFYVE19 ZFYVE26 ZMYM1 ZMYM2 ZMYM3 ZMYM4 ZMYM5 ZMYM6 ZMYND8 ZNF146 ZNF292 ZNF316 ZNF318 ZNF410 ZNF488 ZNF597 ZNF654 ZNF768 ZNF800 ZNF821 ZNHIT3 ZZZ3
Column: 427_2015_508_MOESM4_ESM.xlsx-FLY-HUMAN_HOMOLOGIES-Human_Gene_Name
Caption: were used for the name space for all GO analyses (see Tables S1, S2, **S3**)  (XLSX 152 kb)

Genes (494): ABHD13 ACAT2 ACTR5 ACTR8 ACYP2 ADAT1 ADCK5 ADCY3 AEBP2 AIMP2 ALAD AMN ANAPC4 ANAPC5 ANKRD6 ANO10 APLF ARGLU1 ARL16 ARL6IP4 ARMC2 ARMC6 ARMC7 ASCC2 ASRGL1 ASZ1 ATG14 ATP5PD ATP6AP2 ATPAF1 BAG6 BAHD1 BCDIN3D BHLHA15 BLVRB BRI3 BRMS1 BSCL2 BTBD19 C12orf57 C22orf23 C2CD3 C2orf42 C3orf38 C5orf22 C8orf33 C9orf85 CASD1 CASZ1 CCDC13 CCDC170 CCDC191 CCDC40 CCDC43 CCS CDAN1 CDIN1 CEP131 CEP162 CEP164 CEP78 CFAP157 CFAP43 CFAP44 CFAP57 CHADL CHST14 CHTF8 CIMAP1C CIMIP2B CIT CLSPN CMAS CNOT10 COG1 COG7 COMMD10 COMMD2 COMMD4 COPS8 COPS9 COQ9 COX16 COX20 COX7C CPAP CPOX CREBL2 CREBRF CRHBP CRYM CSDE1 CUEDC2 CYB5D1 DAP DAXX DAZAP1 DCAF10 DCAF15 DCUN1D3 DDX31 DEAF1 DFFB DHRSX DHX36 DHX57 DLGAP5 DNAAF2 DNAAF5 DNAAF6 DNAH10 DNAH3 DNAH6 DNAH7 DNAI1 DNAI3 DNAJB13 DNAJC22 DNAJC28 DNAJC7 DNAL1 DPCD DPM3 DRC1 DRC2 DRC4 DRC7 DTWD2 DUSP10 EDC3 EIF3J EIF4B ENKD1 ENKUR EPB41L4A ERP29 FAM185A FAM20B FAM32A FANCI FANCL FASTKD1 FASTKD4 FBF1 FBXL14 FBXL16 FBXL4 FBXL6 FBXL7 FBXO33 FERD3L FIBP FJX1 FKBP15 FKRP FLOT1 FLOT2 FOCAD FOXL1 FUZ FYRD1 GATAD1 GDA GGCX GGNBP2 GLE1 GLIS2 GLMN GLYR1 GNB1L GNL1 GNMT GNPTAB GOLGA1 GOLGA4 GORAB GPATCH4 GPR119 GPR155 GPR156 GSAP GSTCD GUCD1 H3C15 HAPSTR1 HARBI1 HEATR6 HEMK1 HLX HMBS HMGXB4 HPS1 HPS4 HPS5 HTT IBTK IDUA INO80 INPP1 INTS10 INTS12 INTS15 INTS5 INTS8 INTU IPO11 IPO13 IPO9 IQUB JARID2 KAT14 KATNAL2 KCTD9 KEAP1 KIAA0825 KIF14 KIFBP KLHDC4 KLHL17 LAMTOR1 LAMTOR3 LARP6 LARP7 LHFPL2 LIN37 LMO4 LRRC56 LTAP1 LYPLAL1 LYRM2 LYRM7 LZTR1 MAD1L1 MAD2L2 MAIP1 MARF1 MASTL MCMBP MCPH1 MED1 MED16 MED24 MED28 MED29 MED30 MED9 MEIOB MELTF MEN1 METTL14 METTL15 METTL22 METTL3 MGAT3 MIB2 MIDN MIEN1 MINDY3 MKS1 MMS22L MNT MNX1 MORN4 MOSMO MPHOSPH6 MRGBP MRPL10 MRPL20 MRPL27 MRPL37 MRPL41 MRPL54 MRPS15 MRPS30 MSL2 MSL3 MSTO1 MTF1 MTFMT MTHFSD MTRES1 MUL1 MUSK MYD88 MYLIP NANP NANS NBN NCAPG NCAPH NCDN NCKIPSD NDUFAF4 NEDD1 NELFE NEURL2 NFRKB NFXL1 NHLRC2 NIF3L1 NIT2 NOCT NOL4 NOL4L NOP9 NOTUM NRF1 NT5DC1 NTAN1 NUDCD3 NUDT6 NUFIP1 NUP133 NUP153 NUP160 NUP37 NUP43 NUP58 NUP88 NUS1 OAF ODAD3 ODAD4 ORC3 ORC6 OTP OVCH1 OXLD1 OXSM PACRG PAIP1 PAQR4 PCIF1 PDCD4 PDE9A PET100 PET117 PEX14 PEX16 PFDN1 PITPNC1 PLD6 PLEKHM2 PLGRKT PNISR POLR3D POMP POMT1 POMT2 POP5 POU6F2 PPM1L PPOX PRCC PRDX4 PRDX5 PRMT2 PRMT3 PRUNE1 PSMG2 PTAR1 PXMP2 RABAC1 RAP1GDS1 RBFA RBM18 RBM45 RCHY1 RECK RET RIF1 RNF181 RNF220 RNF41 RPAP2 RPAP3 RPRD2 RRP15 RSPH3 RSPH9 SAAL1 SAMTOR SANBR SAP130 SAPCD2 SEPTIN2 SERGEF SGCB SGSH SIL1 SKOR2 SLC25A17 SLC35G1 SLC38A11 SLC66A3 SLC7A14 SMDT1 SMPD4 SMS SMUG1 SMURF1 SMYD5 SNX16 SOBP SPAG7 SPG11 SPSB3 SPTY2D1 SREK1IP1 SRPK3 SRRD SRXN1 SSBP1 STK11IP STX17 SUFU SUGCT SUPT20H SUPT3H TADA2B TADA3 TATDN1 TBC1D19 TBC1D31 TDRD5 TDRD7 TDRD9 TDRKH TEX10 TEX9 TFAM THG1L TIMMDC1 TMA16 TMEM177 TMEM179 TMEM18 TMEM181 TMEM184C TMEM192 TMEM214 TMEM242 TMEM35A TMEM70 TMTC3 TPGS2 TPR TRIM45 TRIR TRPS1 TRPT1 TSEN2 TTI1 TYSND1 UBE2S UBE4A UBIAD1 UBLCP1 UQCR10 UROD USP1 USP10 USP34 UST UTP4 UVRAG UXT VIRMA VPS13B VPS26C WAC WDPCP WDR89 WFS1 WTAP XRCC3 YLPM1 YOD1 YWHAE ZC3H18 ZCCHC10 ZCCHC7 ZDHHC23 ZFAND4 ZFYVE19 ZFYVE26 ZMYND8 ZNF106 ZNF318 ZNF410 ZNF768 ZNF800 ZNHIT3 ZZZ3
Column: 427_2015_508_MOESM1_ESM.xlsx-496_1-to-1-Ensembl_Gene_ID
Caption: gene IDs were used for the name space for all GO analyses (see Tables **S1**)  (XLSX 319 kb)

Genes (493): ABHD13 ACAT2 ACTR5 ACTR8 ACYP2 ADAT1 ADCK5 ADCY3 AEBP2 AIMP2 ALAD AMN ANAPC4 ANAPC5 ANKRD6 ANO10 APLF ARGLU1 ARL16 ARL6IP4 ARMC2 ARMC6 ARMC7 ASCC2 ASRGL1 ASZ1 ATG14 ATP5PD ATP6AP2 ATPAF1 BAG6 BAHD1 BCDIN3D BHLHA15 BLVRB BRI3 BRMS1 BSCL2 BTBD19 C12orf57 C22orf23 C2CD3 C2orf42 C3orf38 C5orf22 C8orf33 C9orf85 CASD1 CASZ1 CCDC13 CCDC170 CCDC191 CCDC39 CCDC40 CCDC43 CCS CDAN1 CDIN1 CEP131 CEP162 CEP164 CEP78 CFAP157 CFAP43 CFAP44 CFAP57 CHADL CHST14 CHTF8 CIMAP1C CIMIP2B CIT CLSPN CMAS CNOT10 COG1 COG7 COMMD10 COMMD2 COMMD4 COPS8 COPS9 COQ9 COX16 COX20 COX7C CPAP CPOX CREBL2 CREBRF CRHBP CRYM CSDE1 CUEDC2 CYB5D1 DAP DAXX DAZAP1 DCAF10 DCAF15 DCUN1D3 DDX31 DEAF1 DFFB DHRSX DHX36 DHX57 DLGAP5 DNAAF2 DNAAF5 DNAAF6 DNAH10 DNAH3 DNAH6 DNAH7 DNAI1 DNAI3 DNAJB13 DNAJC22 DNAJC28 DNAJC7 DNAL1 DPCD DPM3 DRC1 DRC2 DRC4 DRC7 DTWD2 DUSP10 EDC3 EIF3J EIF4B ENKD1 ENKUR EPB41L4A ERP29 FAM185A FAM20B FAM32A FANCI FANCL FASTKD1 FASTKD4 FBF1 FBXL14 FBXL16 FBXL4 FBXL6 FBXL7 FBXO33 FERD3L FIBP FJX1 FKBP15 FKRP FLOT1 FLOT2 FOCAD FOXL1 FUZ FYRD1 GATAD1 GDA GGCX GGNBP2 GLE1 GLIS2 GLMN GLYR1 GNB1L GNL1 GNMT GNPTAB GOLGA1 GOLGA4 GORAB GPATCH4 GPR119 GPR155 GPR156 GSAP GSTCD GUCD1 H3C15 HAPSTR1 HARBI1 HEATR6 HEMK1 HLX HMBS HMGXB4 HPS1 HPS4 HPS5 HTT IBTK IDUA INO80 INPP1 INTS10 INTS12 INTS15 INTS5 INTS8 INTU IPO11 IPO13 IPO9 IQUB JARID2 KATNAL2 KCTD9 KEAP1 KIAA0825 KIF14 KIFBP KLHDC4 KLHL17 LAMTOR1 LAMTOR3 LARP6 LARP7 LHFPL2 LIN37 LMO4 LRRC56 LTAP1 LYPLAL1 LYRM2 LYRM7 LZTR1 MAD1L1 MAD2L2 MARF1 MASTL MCMBP MCPH1 MED1 MED16 MED24 MED28 MED29 MED30 MED9 MEIOB MELTF MEN1 METTL14 METTL15 METTL22 METTL3 MGAT3 MIB2 MIDN MIEN1 MINDY3 MKS1 MMS22L MNT MNX1 MORN4 MOSMO MPHOSPH6 MRGBP MRPL10 MRPL20 MRPL27 MRPL37 MRPL41 MRPL54 MRPS15 MRPS30 MSL2 MSL3 MSTO1 MTF1 MTFMT MTHFSD MTRES1 MUL1 MUSK MYD88 MYLIP NANP NANS NBN NCAPG NCAPH NCDN NCKIPSD NDUFAF4 NEDD1 NELFE NEURL2 NFRKB NFXL1 NHLRC2 NIF3L1 NIT2 NOCT NOL4 NOL4L NOP9 NOTUM NRF1 NT5DC1 NTAN1 NUDCD3 NUDT6 NUFIP1 NUP133 NUP153 NUP160 NUP37 NUP43 NUP58 NUP88 NUS1 OAF ODAD3 ODAD4 ORC3 ORC6 OTP OVCH1 OXLD1 OXSM PACRG PAIP1 PAQR4 PCIF1 PDCD4 PDE9A PET100 PET117 PEX14 PEX16 PFDN1 PITPNC1 PLD6 PLEKHM2 PLGRKT PNISR POLR3D POMP POMT1 POMT2 POP5 POU6F2 PPM1L PPOX PRCC PRDX4 PRDX5 PRMT2 PRMT3 PRUNE1 PSMG2 PTAR1 PXMP2 RABAC1 RAP1GDS1 RBFA RBM18 RBM45 RCHY1 RECK RET RIF1 RNF181 RNF220 RNF41 RPAP2 RPAP3 RPRD2 RRP15 RSPH3 RSPH9 SAAL1 SAMTOR SANBR SAP130 SAPCD2 SERGEF SGCB SGSH SIL1 SKOR2 SLC25A17 SLC35G1 SLC38A11 SLC66A3 SLC7A14 SMDT1 SMPD4 SMS SMUG1 SMURF1 SMYD5 SNX16 SOBP SPAG7 SPG11 SPSB3 SPTY2D1 SREK1IP1 SRPK3 SRRD SRXN1 SSBP1 STK11IP STX17 SUFU SUGCT SUPT20H SUPT3H TADA2B TADA3 TATDN1 TBC1D19 TBC1D31 TBC1D7 TDRD5 TDRD7 TDRD9 TDRKH TEX10 TEX9 TFAM THG1L TIMMDC1 TMA16 TMEM177 TMEM179 TMEM18 TMEM181 TMEM184C TMEM192 TMEM214 TMEM242 TMEM35A TMEM70 TMTC3 TPGS2 TPR TRIM45 TRIR TRPS1 TRPT1 TSEN2 TTI1 TYSND1 UBE2S UBE4A UBIAD1 UBLCP1 UQCR10 UROD USP1 USP10 USP34 UST UTP4 UVRAG UXT VIRMA VPS13B VPS26C WAC WDPCP WDR89 WFS1 WTAP XRCC3 YLPM1 YOD1 YWHAE ZC3H18 ZCCHC10 ZCCHC7 ZDHHC23 ZFAND4 ZFYVE19 ZFYVE26 ZMYND8 ZNF106 ZNF318 ZNF410 ZNF768 ZNF800 ZNHIT3 ZZZ3
Column: 427_2015_508_MOESM1_ESM.xlsx-496_1-to-1-Associated_Gene_Name
Caption: gene IDs were used for the name space for all GO analyses (see Tables **S1**)  (XLSX 319 kb)

Genes (607): AARSD1 AFF1 AFF2 AFF3 AFF4 ALAS1 ALAS2 AMHR2 ANKRD11 ANKRD12 ANKRD46 ANKRD54 ANKRD63 ANKS4B ARHGEF10 ARHGEF10L ARHGEF3 ARL14EP ARL14EPL ARL6IP1 ARMC3 ARSK ASAH2 ASAH2B ASXL1 ASXL2 ASXL3 ATF7IP ATF7IP2 ATP6AP1 BACH1 BACH2 BAG3 BAG4 BAG5 BAHCC1 BAIAP2 BAIAP2L1 BAIAP2L2 BANK1 BEGAIN BICDL1 BICDL2 BMPR2 BMX BOD1 BOD1L1 BOD1L2 BTK BZW1 BZW2 CALB1 CALB2 CAPNS1 CAPNS2 CARHSP1 CASP10 CASP8 CBFA2T2 CBFA2T3 CBLL1 CBLL2 CCDC28A CCDC28B CCN1 CCN2 CCN3 CCN4 CCN5 CCN6 CCNG1 CCNG2 CCNI CCNI2 CD68 CDC42SE1 CDC42SE2 CDK2 CDK3 CDKN2AIP CDR2 CDR2L CEP135 CEP250 CFAP206 CFAP298 CFAP298-TCP10L CFAP52 CIBAR1 CIBAR2 CIMAP1A CIMAP1B CLOCK COMP COXFA4 COXFA4L2 CREG1 CREG2 CROCC CROCC2 CSDC2 CSGALNACT1 CSGALNACT2 CTAGE1 CTAGE15 CTAGE6 CTAGE9 CYB5R5 CYP26A1 CYP26B1 CYP26C1 DCAF12 DCAF12L1 DCAF12L2 DCAF8L1 DCAF8L2 DCK DCUN1D4 DCUN1D5 DGUOK DIDO1 DNAAF11 DNAAF3 DNAH11 DNAH17 DNAH5 DNAH8 DNAH9 DOK1 DOK2 DOK3 DOK4 DOK5 DOK6 DRC5 EGFL7 EGFL8 EHBP1 EHBP1L1 EIF4EBP1 EIF4EBP2 EIF4EBP3 ELL ELL2 ELL3 EME1 EME2 ENOX1 ENOX2 ESCO1 ESCO2 ESRRA ESRRB ESRRG ETV6 ETV7 FAM13A FAM13B FAM13C FAM162A FAM162B FCHSD1 FCHSD2 FGF1 FGF2 FOS FOSB FOSL1 FOSL2 FOXC1 FOXC2 FSCN1 FSCN2 FSCN3 FST FSTL3 GABPB1 GABPB2 GATA4 GATA5 GATA6 GBX1 GBX2 GCA GDAP1 GDAP1L1 GIGYF1 GIGYF2 GLIS1 GLIS3 GSX1 GSX2 GXYLT1 GXYLT2 HCN1 HCN2 HCN3 HCN4 HIGD1A HIGD1B HIGD1C HIGD2A HIGD2B HOMER1 HOMER2 HOMER3 HPCA HPCAL1 ID1 ID2 ID3 ID4 IDS ING1 ING2 INHBA INHBB INHBC INHBE INO80B INO80C ITK JAK1 JAK2 JAK3 KANSL1 KANSL1L KBTBD11 KBTBD13 KCNAB1 KCNAB2 KCNAB3 KCNH3 KCNH4 KCNH8 KCNK10 KCNK16 KCNK17 KCNK2 KCNK4 KCNK5 KIF20A KIF20B KLF12 KLF3 KLF6 KLF7 KLF8 KLHDC7A KLHDC7B KLHL13 KLHL14 KLHL15 KLHL22 KLHL26 KLHL31 KLHL32 KLHL33 KLHL34 KLHL36 KLHL42 KLHL9 KMT2A KMT2B KPNA1 KPNA5 KPNA6 L3MBTL1 L3MBTL3 L3MBTL4 LAMP1 LAMP2 LAMP3 LCA5 LCA5L LIX1 LIX1L LONRF1 LONRF2 LONRF3 LOX LOXL1 LOXL2 LOXL3 LOXL4 LRRC10 LRRC10B LRRC34 LRRC46 LRRC74A LRRC74B LYSMD1 LYSMD2 MARCO MARVELD2 MBD5 MBD6 MCC MED25 MED26 MIA2 MIA3 MLLT1 MLLT3 MOB1A MOB1B MORN1 MPND MRPL30 MRPS17 MSC MSR1 MTF2 MYC MYCL MYCN MYMK MYSM1 NANOS1 NANOS2 NANOS3 NCALD NDFIP1 NDFIP2 NDUFA11 NET1 NEURL4 NFAT5 NFATC1 NFATC2 NFATC3 NFATC4 NFE2 NFE2L1 NFE2L2 NFE2L3 NFKB1 NFKB2 NIN NINL NKD1 NKD2 NKRF NKX3-1 NKX3-2 NOS1 NOS2 NOS3 NPAS2 NUP188 OAZ1 OAZ2 OAZ3 OCEL1 ODAD2 PABIR1 PABIR2 PABIR3 PAOX PDCD2L PDCL2 PDCL3 PDZD7 PEF1 PEX11A PEX11B PGAP6 PHETA1 PHETA2 PHF1 PHF19 PHF20 PHF20L1 PHF3 PHLDB1 PHLDB2 PHLDB3 PHRF1 PHTF1 PHTF2 PIK3AP1 PLAG1 PLAGL1 PLAGL2 PLEKHA4 PLEKHA5 PLEKHA6 PLEKHA7 PLPP4 PLPP5 PNLIP PNLIPRP1 PNLIPRP2 PNLIPRP3 POPDC1 POPDC2 POPDC3 PPARGC1A PPARGC1B PPP1R10 PPRC1 PPT2 PRDM8 PRKAR2A PRKAR2B PRKRA PRORP PRR3 PRRX1 PRRX2 PSAP PSAPL1 PTGES3 PTGES3L PTGES3L-AARSD1 PTOV1 QRICH1 RAB11FIP1 RAB11FIP2 RAB11FIP5 RAB9A RAB9B RAI1 RFFL RFX5 RFX7 RIBC1 RIBC2 RLF RNF17 RNF31 RNF34 RREB1 RSPH1 RSPH4A RSPH6A RUNX1T1 SAMD10 SAMD11 SAMD12 SAMD7 SCAF1 SCAF11 SCARA5 SCGN SCX SEPTIN1 SEPTIN4 SEPTIN5 SERPINF1 SERPINF2 SERPING1 SERPINH1 SFTPB SGCA SGCE SHCBP1 SHCBP1L SHOX SHOX2 SLC22A4 SLC22A5 SLC25A14 SLC25A30 SMG5 SMG7 SMOX SNX20 SNX21 SOWAHA SOWAHB SOWAHC SOWAHD SOX10 SOX8 SOX9 SPIRE1 SPIRE2 SPOCD1 SPRY1 SPRY2 SPRY3 SPRY4 SRI ST6GAL1 ST6GAL2 ST6GALNAC3 ST6GALNAC4 ST6GALNAC5 ST6GALNAC6 STAC STAC2 STAC3 SUGP1 SUGP2 SULT1A1 SULT1A2 SULT1A3 SULT1A4 SULT1B1 SULT1C2 SULT1C3 SULT1C4 SULT1E1 SULT2A1 SULT2B1 SULT4A1 SULT6B1 SUMF1 SUMF2 TACC1 TACC2 TACC3 TARBP2 TBX19 TBXT TCF15 TCF20 TCF21 TCF23 TCF24 TDRD1 TDRD15 TDRD6 TEC TET1 TET2 TET3 TGFB1 TGFB2 TGFB3 THBS1 THBS2 THBS3 THBS4 TJAP1 TK2 TLCD3A TLCD3B TLR1 TLR10 TLR2 TLR6 TMED6 TMEM170A TMEM170B TMEM43 TMEM63A TMEM63B TMEM63C TMEM86A TMEM86B TMEM8B TNRC18 TNRC6A TNRC6B TNRC6C TP53INP1 TP53INP2 TRAF1 TRAF2 TRAF3 TRAF5 TSGA10 TSPAN6 TSPAN7 TXK TYK2 UBAP2 UBAP2L UBL4A UBL4B UBTD1 UBTD2 USF1 USF2 USH1C USH1G USHBP1 USP53 USP54 VGLL2 VGLL3 WASHC1 WDR90 WHRN WSCD1 WSCD2 XTBD1 YTHDF1 YTHDF2 YTHDF3 ZMYM1 ZMYM2 ZMYM3 ZMYM4 ZMYM5 ZMYM6 ZNF146 ZNF200 ZNF260 ZNF292 ZNF488 ZNF597 ZNF654 ZNF821 ZRSR2
Column: 427_2015_508_MOESM1_ESM.xlsx-231_1-to-many_human-Ensembl_Gene_ID
Caption: gene IDs were used for the name space for all GO analyses (see Tables **S1**)  (XLSX 319 kb)

Genes (607): AARSD1 AFF1 AFF2 AFF3 AFF4 ALAS1 ALAS2 AMHR2 ANKRD11 ANKRD12 ANKRD46 ANKRD54 ANKRD63 ANKS4B ARHGEF10 ARHGEF10L ARHGEF3 ARL14EP ARL14EPL ARL6IP1 ARMC3 ARSK ASAH2 ASAH2B ASXL1 ASXL2 ASXL3 ATF7IP ATF7IP2 ATP6AP1 BACH1 BACH2 BAG3 BAG4 BAG5 BAHCC1 BAIAP2 BAIAP2L1 BAIAP2L2 BANK1 BEGAIN BICDL1 BICDL2 BMPR2 BMX BOD1 BOD1L1 BOD1L2 BTK BZW1 BZW2 C2orf15 CALB1 CALB2 CAPNS1 CAPNS2 CARHSP1 CASP10 CASP8 CBFA2T2 CBFA2T3 CBLL1 CBLL2 CCDC28A CCDC28B CCN1 CCN2 CCN4 CCN5 CCN6 CCNG1 CCNG2 CCNI CCNI2 CD68 CDC42SE1 CDC42SE2 CDK2 CDK3 CDKN2AIP CDR2 CDR2L CEP135 CEP250 CFAP206 CFAP298 CFAP52 CIBAR1 CIBAR2 CIMAP1A CIMAP1B CLOCK COMP COXFA4 COXFA4L2 CREG1 CREG2 CROCC CSDC2 CSGALNACT1 CSGALNACT2 CTAGE1 CTAGE15 CTAGE4 CTAGE6 CTAGE8 CTAGE9 CYB5R5 CYP26A1 CYP26B1 CYP26C1 DCAF12 DCAF12L1 DCAF12L2 DCAF8 DCAF8L1 DCAF8L2 DCK DCUN1D4 DCUN1D5 DGUOK DIDO1 DNAAF11 DNAAF3 DNAH11 DNAH17 DNAH5 DNAH8 DNAH9 DOK1 DOK2 DOK3 DOK4 DOK5 DOK6 DRC5 EGFL7 EGFL8 EHBP1 EHBP1L1 EIF4EBP1 EIF4EBP2 EIF4EBP3 ELL ELL2 ELL3 EME1 EME2 ENOX1 ENOX2 ESCO1 ESCO2 ESRRA ESRRB ESRRG ETV6 ETV7 FAM13A FAM13B FAM13C FAM162A FAM162B FCHSD1 FCHSD2 FGF1 FGF2 FOS FOSB FOSL1 FOSL2 FOXC1 FOXC2 FSCN1 FSCN2 FSCN3 FST FSTL3 GABPB1 GABPB2 GATA4 GATA5 GATA6 GBX1 GBX2 GCA GDAP1 GDAP1L1 GIGYF1 GIGYF2 GLIS1 GLIS3 GPS2 GSX1 GSX2 GXYLT1 GXYLT2 HCN1 HCN2 HCN3 HCN4 HIGD1A HIGD1B HIGD1C HIGD2A HIGD2B HOMER1 HOMER2 HOMER3 HPCA HPCAL1 ID1 ID2 ID3 ID4 IDS ING1 ING2 INHBA INHBB INHBC INHBE INO80B INO80C IRF9 ITK JAK1 JAK2 JAK3 KANSL1 KANSL1L KBTBD11 KBTBD13 KCNAB1 KCNAB2 KCNAB3 KCNH3 KCNH4 KCNH8 KCNK10 KCNK16 KCNK17 KCNK2 KCNK4 KCNK5 KIF20A KIF20B KLF12 KLF3 KLF6 KLF7 KLF8 KLHDC7A KLHDC7B KLHL13 KLHL14 KLHL15 KLHL22 KLHL26 KLHL31 KLHL32 KLHL33 KLHL34 KLHL36 KLHL42 KLHL9 KMT2A KMT2B KPNA1 KPNA5 KPNA6 L3MBTL1 L3MBTL3 L3MBTL4 LAMP1 LAMP2 LAMP3 LCA5 LCA5L LIX1 LIX1L LONRF1 LONRF2 LONRF3 LOX LOXL1 LOXL2 LOXL3 LOXL4 LRRC10 LRRC10B LRRC34 LRRC46 LRRC74A LRRC74B LYSMD1 LYSMD2 MARCO MARVELD2 MBD5 MBD6 MCC MED25 MED26 MIA2 MIA3 MLLT1 MLLT3 MOB1A MOB1B MORN1 MPND MRPL30 MRPS17 MSC MSR1 MTF2 MYC MYCL MYCN MYMK MYSM1 NANOS1 NANOS2 NANOS3 NCALD NDFIP1 NDFIP2 NDUFA11 NET1 NEURL4 NFAT5 NFATC1 NFATC2 NFATC3 NFATC4 NFE2 NFE2L1 NFE2L2 NFE2L3 NFKB1 NFKB2 NIN NINL NKD1 NKD2 NKRF NKX3-1 NKX3-2 NOS1 NOS2 NOS3 NPAS2 NUP188 OAZ1 OAZ2 OAZ3 OCEL1 ODAD2 PABIR1 PABIR2 PABIR3 PAOX PDCD2L PDCL2 PDCL3 PDZD7 PEF1 PEX11A PEX11B PGAP6 PHETA1 PHETA2 PHF1 PHF19 PHF20 PHF20L1 PHF3 PHLDB1 PHLDB2 PHLDB3 PHRF1 PHTF1 PHTF2 PIK3AP1 PLAG1 PLAGL1 PLAGL2 PLEKHA4 PLEKHA5 PLEKHA6 PLEKHA7 PLPP4 PLPP5 PNLIP PNLIPRP1 PNLIPRP2 PNLIPRP3 POPDC1 POPDC2 POPDC3 PPARGC1A PPARGC1B PPP1R10 PPRC1 PPT2 PRDM8 PRKAR2A PRKAR2B PRKRA PRORP PRR3 PRRX1 PRRX2 PSAP PSAPL1 PTGES3 PTGES3L PTGES3L-AARSD1 PTOV1 QRICH1 RAB11FIP1 RAB11FIP2 RAB11FIP5 RAB9A RAB9B RAI1 RFFL RFX5 RFX7 RIBC1 RIBC2 RLF RNF17 RNF31 RNF34 RREB1 RSPH1 RSPH4A RSPH6A RUNX1T1 SAMD10 SAMD11 SAMD12 SAMD7 SCAF1 SCAF11 SCARA5 SCGN SCX SERPINF1 SERPINF2 SERPING1 SERPINH1 SFTPB SGCA SGCE SHCBP1 SHCBP1L SHOX SHOX2 SLC22A4 SLC22A5 SLC25A14 SLC25A30 SMG5 SMG7 SMOX SNX20 SNX21 SOWAHA SOWAHB SOWAHC SOWAHD SOX10 SOX8 SOX9 SPIRE1 SPIRE2 SPOCD1 SPRY1 SPRY2 SPRY3 SPRY4 SRI ST6GAL1 ST6GAL2 ST6GALNAC3 ST6GALNAC4 ST6GALNAC5 ST6GALNAC6 STAC STAC2 STAC3 SUGP1 SUGP2 SULT1A1 SULT1A2 SULT1A3 SULT1A4 SULT1B1 SULT1C2 SULT1C3 SULT1C4 SULT1E1 SULT2A1 SULT2B1 SULT4A1 SULT6B1 SUMF1 SUMF2 TACC1 TACC2 TACC3 TARBP2 TBX19 TBXT TCF15 TCF20 TCF21 TCF23 TCF24 TDRD1 TDRD15 TDRD6 TEC TET1 TET2 TET3 TGFB1 TGFB2 TGFB3 THBS1 THBS2 THBS3 THBS4 TJAP1 TK2 TLCD3A TLCD3B TLR1 TLR10 TLR2 TLR6 TMED6 TMEM170A TMEM170B TMEM43 TMEM63A TMEM63B TMEM63C TMEM86A TMEM86B TMEM8B TNRC18 TNRC6A TNRC6B TNRC6C TP53INP1 TP53INP2 TRAF1 TRAF2 TRAF3 TRAF5 TSGA10 TSPAN6 TSPAN7 TXK TYK2 UBAP2 UBAP2L UBL4A UBL4B UBTD1 UBTD2 USF1 USF2 USH1C USH1G USHBP1 USP53 USP54 VGLL2 VGLL3 WASHC1 WDR90 WHRN WSCD1 WSCD2 XTBD1 YTHDF1 YTHDF2 YTHDF3 ZMYM1 ZMYM2 ZMYM3 ZMYM4 ZMYM5 ZMYM6 ZNF146 ZNF200 ZNF260 ZNF292 ZNF488 ZNF597 ZNF654 ZNF821 ZRSR2
Column: 427_2015_508_MOESM1_ESM.xlsx-231_1-to-many_human-Associated_Gene_Name
Caption: gene IDs were used for the name space for all GO analyses (see Tables **S1**)  (XLSX 319 kb)

Paper: PMC4568025 (part 1 of 4)
